Paper: PMC8687445
Source: Rummagene, which extracts columns of genes from supplementary tables. Genes are given as human symbols even where the study used another organism, and not in the table's order.

Column: amep-12-1465.nxml--College
Caption: participate in the progress test out of the 22 government colleges in the kingdom. **Table 1**  Program(s) Offered by Each Participating College, the Total Number of Enrolled Students and the Number of Students Attended the Progress TestC1C2C3C4C5C6C7C8C9C10C11C12C13C14C15Total
Genes (10): C12orf57, C2, C3, C4A, C5, C6, C7, C9, PLAC8, SUPT20H
